Gene lists read by software from the paper's tables and supplementary files (Rummagene). Names were converted to human gene symbols, whatever the organism studied; row order is not kept.

Genes (23): DHX30, DDX17, DDX1, DDX21, EIF4A3, DDX18, DDX23, DDX27, EIF4A1, DDX5, DDX47, G3BP1, UPF1, DHX8, DDX3X, DHX9, DHX15, DDX56, SNRNP200, DDX6, MTREX, DDX46, DHX57
Column: bsr-45-10-BSR20253880.nxml-Table_2-Gene_name

Paper: PMC12784350
